Gene lists read by software from the paper's tables and supplementary files (Rummagene). Names were converted to human gene symbols, whatever the organism studied; row order is not kept.

Genes (683): AACS ABHD3 ABT1 ACRBP ACTB ACVR1B ADAM20 ADAM7 ADAMTSL4 ADCY3 ADGRG1 ADPGK AFG2A AGBL2 AGFG2 AGO2 AHCYL2 AKAP13 ALAD ALDH1A1 ALDH2 ALDH3A2 AMPD2 AMT ANAPC16 ANGPT2 ANK2 ANKRD13A ANKRD17 ANKRD49 ANO2 AP3S1 APBB3 APOBR ARF3 ARGLU1 ARHGAP10 ARHGAP4 ARHGDIB ARRB2 ARRDC4 ASAH2B ASAP1 ATG16L2 ATP1A1 ATP1A3 ATP2B2 ATP9B ATXN7L1 BAZ1A BAZ2A BCAT2 BLOC1S3 BLTP1 BORCS6 BPTF BRD3 BRI3 BRSK2 BTAF1 BUB1 C10orf88 C1orf116 C1orf74 C22orf31 C4orf33 C9 C9orf72 CABCOCO1 CACNA1C CACNA2D3 CALCOCO2 CALR3 CAMK2G CAPN11 CAPN2 CAPN3 CAPRIN2 CARD16 CARD18 CASP1 CCDC106 CCDC127 CCDC196 CCDC42 CCDC86 CCL25 CCNL1 CCNY CD160 CD2 CD226 CD300A CD300LF CD302 CD34 CD4 CD40LG CD48 CDC25B CDC42EP3 CDIN1 CDK5RAP2 CDK5RAP3 CDKAL1 CEBPA CEBPB CELF2 CEP19 CEP78 CFAP126 CFAP410 CFC1B CFDP1 CFHR2 CHLSN CIART CIRSR CKLF CLC CLEC16A CLEC4A CLIC2 CMTR1 COL23A1 COL4A3 CORO1C COX19 CPNE2 CPVL CR1 CRTAP CRYBG3 CSF1R CST3 CST7 CSTA CSTF2 CSTPP1 CTBP2 CTBS CTSA CTSS CUL9 CWC15 CXCR2 CXorf65 CYBB CYP51A1 CYREN CYTH2 DAAM1 DAPK1 DBNDD1 DCAF4L1 DCAF5 DCLRE1A DDX10 DDX42 DDX60L DEPP1 DFFA DGKZ DISC1 DISP1 DLAT DNASE1 DOCK2 DOLK DRC12 DRC4 DTWD2 DUSP6 DYDC2 DYNLT3 DYRK1B ECHDC3 EEF2KMT EIF1AX EIF4E3 ELMOD2 EPHA10 ERICH3 ERMN ESCO1 EVC EVPL EXOC7 EXT2 F7 FAM111A FAM13C FAM149A FAM169A FAM216B FAM3A FBRSL1 FBXL5 FBXO33 FBXO36 FCER1G FERMT3 FGD3 FGFBP2 FHOD1 FKBP1A FNDC3B FRAS1 FRMD3 FRMD6 FTH1 FTL FTSJ3 FUBP1 FYB1 GAA GAB3 GABRA2 GABRG1 GART GATAD2A GBA3 GCN1 GDPD3 GEM GGA2 GHRHR GLRX GLTP GLYAT GML GNG10 GNS GOLGA8A GOLGA8B GORASP1 GPATCH3 GPC4 GPR135 GPR160 GPRC6A GPRIN1 GRIPAP1 GRM3 GRSF1 GRWD1 GSN GZMA HCFC1 HCLS1 HDAC11 HDAC7 HEBP1 HEPACAM HK1 HK3 HLA-A HLA-B HNRNPDL HOPX HOXB8 HS3ST2 HSD3B1 HSP90AB1 HSPA2 HTT HYAL2 ICA1L IDI2 IFFO1 IFIT5 IFT81 IGDCC4 IL18RAP IL1A IL20RA IMPA2 INO80 INPP4A INPPL1 INSIG1 INTS1 IQGAP2 ITGAL ITM2B ITPR3 JPH4 KANSL1 KCNA2 KCNAB2 KCNE3 KCNK2 KCNN3 KCNN4 KCNRG KDM5A KDM8 KERA KHDRBS3 KIAA0319L KIAA0930 KIAA1328 KIF21B KLHL20 KLKB1 KLRD1 KLRG1 KMT2C KRT24 KRT33A KRT7 KSR1 KTN1 L3HYPDH LARP6 LCE2B LCP1 LETMD1 LGALS3 LHCGR LHPP LIAT1 LILRA1 LINS1 LMO2 LMOD1 LOX LOXL2 LPO LRFN2 LRRC38 LRRC56 LRRC8C LRRK2 LST1 LYZ LYZL4 MACROH2A1 MAGEB18 MAL2 MAN2C1 MANEAL MAP3K3 MAP3K7CL MAP4K3 MDN1 MEIS1 MGST1 MIB1 MICAL1 MICAL2 MLKL MLLT6 MNAT1 MNDA MPRIP MRPL16 MTCH1 MTHFD1 MTMR7 MYCBP2 MYH9 MYLIP MYO1F MYOZ2 NAIP NANP NCOA1 NDE1 NDRG3 NDUFAF4 NDUFAF7 NFRKB NHERF1 NIBAN1 NIP7 NKG7 NKTR NOB1 NOL10 NOL4L NOP16 NPEPL1 NPHP1 NPY1R NR2C1 NR2C2AP NRG2 OCLN ODAM ODF2 OMD OR10D3 OR2J2 OS9 OSBPL8 OXA1L P4HA2 P4HB PADI2 PAG1 PCBP2 PCDHB8 PCED1A PCGF5 PCLAF PDRG1 PEX26 PEX6 PGBD5 PGM5 PHACTR1 PHF19 PI4KA PIGL PIK3R5 PIK3R6 PIM2 PKD1 PKP1 PLCB2 PLOD1 PLXNB2 PLXNC1 PNISR PNPLA1 POMGNT2 POU6F1 PPIL2 PPM1F PPP1R18 PPP1R36 PRDM11 PRKACA PRKACB PRKCQ PRMT3 PROX2 PRSS1 PSAP PSMG4 PTAFR PTCD1 PTER PTGS1 PTPN4 PURG PUS10 PXN PYGL QSER1 R3HCC1L R3HDM2 RAB11B RAB11FIP4 RAB24 RAB27A RAB30 RAB32 RAB40B RAD9A RADX RASEF RASGRP1 RASSF1 RAVER2 RBBP6 RBKS RBMS1 RBPMS RCBTB2 RECQL5 REG4 RGS4 RIMKLA RIOK1 RIOX1 RNASE11 RNASEH2A RNF213 RNF25 RNPC3 RPL34 RPN2 RPP38 RPS19 RPS20 RRS1 RSAD1 RTN1 RUFY2 RUNDC3B RXRA RXRG SAFB2 SAGE1 SAMD15 SAMD3 SASH1 SATB1 SCLT1 SCNN1A SCPEP1 SDAD1 SDC1 SEC63 SECTM1 SELENOP SERF1A SERPINA1 SERPINB12 SF3B1 SFXN5 SH3TC1 SH3YL1 SHCBP1 SIN3B SKA1 SKIC3 SKIL SLAMF7 SLC16A7 SLC20A2 SLC25A37 SLC26A6 SLC2A1 SLC30A7 SLC35F4 SLC35F6 SLC39A4 SLC40A1 SLC43A3 SLC44A3 SLC4A10 SLC6A6 SLC6A9 SLCO4C1 SLITRK4 SMAD7 SMC6 SMPD1 SNRK SNX15 SNX30 SNX9 SORBS1 SORT1 SP140L SPATA16 SPATA20 SPG21 SPIDR SPINT3 SPNS1 SPRED2 SPZ1 SS18 STAT5A STEAP1 STEEP1 STOM SUGT1 SULT1C2 SULT1E1 SUN2 SUSD1 SYMPK SYNE1 TAAR2 TAF1C TANK TBCEL TBX20 TCTN3 TEAD2 TEKT5 TES TEX28 TGFB1 THOC6 THSD7B TKT TLR9 TMC8 TMED4 TMEM102 TMEM144 TMEM145 TMEM204 TMEM260 TMEM71 TMEM8B TNFAIP2 TNFRSF9 TNFSF9 TNK2 TNNT2 TNXB TPCN1 TPP2 TPR TRAF3 TRAF6 TRERF1 TRHDE TRIM3 TRIM33 TRIM58 TRIM73 TRPS1 TSGA13 TSPAN14 TTC17 TTC21A TTC23L TTC3 TTLL3 TYMP TYROBP UBA7 UBE2D1 UBE2R2 UBE3B UBXN6 UFSP1 UGT3A1 UHRF1 UQCC4 USP15 USP49 UVSSA VAMP1 VAV3 VCPIP1 VN1R5 VPS13B VPS37A VPS39 WFDC11 WNK1 WNT10A WNT8A WT1 WWP1 XPO6 YJU2B YPEL5 ZBTB45 ZC3HAV1 ZCWPW2 ZDHHC17 ZDHHC6 ZDHHC9 ZEB1 ZFC3H1 ZFP69B ZGRF1 ZIK1 ZIM3 ZKSCAN1 ZMAT1 ZMYND12 ZNF106 ZNF16 ZNF165 ZNF185 ZNF256 ZNF292 ZNF341 ZNF385A ZNF391 ZNF526 ZNF555 ZNF589 ZNF703 ZNF79 ZNF80 ZNF827 ZNFX1 ZNHIT2 ZSCAN20 ZSCAN4 ZSWIM7
Column: nl3042917_si_003.xlsx-lists-Anova_Gene_List
Caption: nl3042917_si_003.xlsx

Genes (248): ACRBP ACTB ACVR1B ADAMTSL4 ADGRG1 ALAD ALDH1A1 ALDH2 ALDH3A2 AMPD2 ANAPC16 AP3S1 APOBR ARF3 ARHGDIB ARRB2 ASAP1 ATG16L2 ATP1A1 ATP9B ATXN7L1 BAZ1A BRD3 BRI3 CACNA2D3 CALCOCO2 CAPN2 CARD16 CASP1 CCDC106 CCNY CD160 CD2 CD226 CD300A CD300LF CD302 CD4 CD40LG CD48 CDC42EP3 CEBPA CEBPB CEP78 CFDP1 CHLSN CKLF CLC CLEC4A CLIC2 CORO1C CPNE2 CPVL CR1 CRTAP CRYBG3 CSF1R CST3 CST7 CSTA CTBP2 CTBS CTSA CTSS CXCR2 CYBB CYTH2 DAPK1 DDX60L DGKZ DISP1 DOCK2 DUSP6 ECHDC3 EIF4E3 EXT2 FAM169A FBXL5 FCER1G FERMT3 FGFBP2 FHOD1 FKBP1A FNDC3B FRMD3 FTH1 FTL FYB1 GAA GAB3 GLRX GNG10 GNS GPR160 GRSF1 GSN GZMA HCLS1 HEBP1 HK1 HK3 HLA-A HLA-B HOPX IL18RAP IMPA2 INPP4A INPPL1 IQGAP2 ITGAL ITM2B KCNAB2 KCNE3 KDM8 KIAA0930 KIF21B KLRD1 KLRG1 KSR1 LCP1 LGALS3 LILRA1 LINS1 LMO2 LRRK2 LST1 LYZ MACROH2A1 MAN2C1 MAP3K3 MAP3K7CL MGST1 MIB1 MICAL2 MLKL MLLT6 MNDA MPRIP MTHFD1 MYH9 MYO1F NAIP NCOA1 NDRG3 NHERF1 NIBAN1 NKG7 NOL4L OS9 OSBPL8 OXA1L P4HB PADI2 PAG1 PCLAF PEX26 PIK3R5 PIK3R6 PLCB2 PLOD1 PLXNB2 PLXNC1 POMGNT2 PPM1F PPP1R18 PRKACA PRKACB PRKCQ PSAP PSMG4 PTAFR PTER PTGS1 PTPN4 PXN PYGL QSER1 RAB11FIP4 RAB24 RAB27A RAB32 RADX RASGRP1 RBMS1 RCBTB2 RNF213 RPL34 RPN2 RPS19 RPS20 RRS1 RTN1 RXRA SAMD3 SASH1 SATB1 SCLT1 SCPEP1 SDAD1 SECTM1 SERPINA1 SH3TC1 SH3YL1 SHCBP1 SLAMF7 SLC16A7 SLC25A37 SLC35F6 SLC39A4 SLC43A3 SLC6A6 SLCO4C1 SLITRK4 SMPD1 SNRK SNX30 SORT1 SPG21 STAT5A STOM SUGT1 SUN2 SUSD1 SYNE1 TES TGFB1 THOC6 TKT TMC8 TMEM204 TMEM71 TNFAIP2 TNFRSF9 TRIM58 TSPAN14 TYMP TYROBP UBA7 UBE2D1 UBE2R2 UBXN6 UHRF1 UQCC4 WWP1 XPO6 ZNF106 ZNF185 ZNF385A
Column: nl3042917_si_003.xlsx-Gene_Sets_from_Figure_3A-set_1
Caption: nl3042917_si_003.xlsx

Genes (190): AACS ABHD3 ABT1 ADPGK AGBL2 AGO2 AKAP13 AMT ANKRD13A ANKRD17 ANKRD49 APBB3 ARGLU1 ARHGAP4 ARRDC4 BAZ2A BLTP1 BPTF BTAF1 C9orf72 CAMK2G CAPN3 CAPRIN2 CCDC86 CCNL1 CDC25B CDK5RAP2 CDK5RAP3 CELF2 CFAP410 CIRSR CLEC16A CMTR1 COL4A3 COX19 CUL9 CWC15 CXorf65 CYP51A1 DCAF4L1 DCAF5 DDX10 DDX42 DNASE1 DYNLT3 EIF1AX ERMN ESCO1 EXOC7 FAM111A FAM3A FBRSL1 FBXO33 FGD3 FUBP1 GATAD2A GCN1 GDPD3 GEM GGA2 GLTP GOLGA8A GOLGA8B GORASP1 GPATCH3 GRIPAP1 HCFC1 HNRNPDL HTT IDI2 IFFO1 IFIT5 IL1A INO80 INTS1 ITPR3 KANSL1 KCNN4 KDM5A KIAA0319L KLHL20 KMT2C KTN1 L3HYPDH LETMD1 LHPP LRRC8C MAP4K3 MDN1 MICAL1 MTCH1 MYCBP2 MYLIP NDE1 NDUFAF7 NFRKB NIP7 NKTR NOL10 NOP16 NPEPL1 NR2C1 ODF2 PCBP2 PCED1A PDRG1 PEX6 PHACTR1 PI4KA PIGL PKD1 PNISR POU6F1 PRMT3 PTCD1 R3HCC1L R3HDM2 RAB30 RAD9A RASEF RASSF1 RBBP6 RIOK1 RIOX1 RNPC3 RSAD1 RUFY2 SAFB2 SEC63 SF3B1 SIN3B SKIC3 SKIL SLC26A6 SLC30A7 SMAD7 SNX9 SP140L SPATA20 SPIDR SPNS1 SYMPK TAF1C TANK TBCEL TMED4 TMEM260 TMEM8B TNFSF9 TNK2 TPCN1 TPP2 TPR TRAF6 TRIM33 TRIM73 TRPS1 TTC17 TTC21A TTC3 TTLL3 UBE3B USP15 UVSSA VAMP1 VCPIP1 VPS13B VPS39 WNK1 YJU2B YPEL5 ZC3HAV1 ZDHHC17 ZDHHC6 ZDHHC9 ZEB1 ZFC3H1 ZFP69B ZGRF1 ZKSCAN1 ZMAT1 ZNF165 ZNF256 ZNF292 ZNF589 ZNF703 ZNF80 ZNF827 ZNFX1 ZSWIM7
Column: nl3042917_si_003.xlsx-Gene_Sets_from_Figure_3A-set_2
Caption: nl3042917_si_003.xlsx

Genes (245): ADAM20 ADAM7 ADCY3 AFG2A AGFG2 AHCYL2 ANGPT2 ANK2 ANO2 ARHGAP10 ASAH2B ATP1A3 ATP2B2 BCAT2 BLOC1S3 BORCS6 BRSK2 BUB1 C10orf88 C1orf116 C1orf74 C22orf31 C4orf33 C9 CABCOCO1 CACNA1C CALR3 CAPN11 CARD18 CCDC127 CCDC196 CCDC42 CCL25 CD34 CDIN1 CDKAL1 CEP19 CFAP126 CFC1B CFHR2 CIART COL23A1 CSTF2 CSTPP1 CYREN DAAM1 DBNDD1 DCLRE1A DEPP1 DFFA DISC1 DLAT DOLK DRC12 DRC4 DTWD2 DYDC2 DYRK1B EEF2KMT ELMOD2 EPHA10 ERICH3 EVC EVPL F7 FAM13C FAM149A FAM216B FBXO36 FRAS1 FRMD6 FTSJ3 GABRA2 GABRG1 GART GBA3 GHRHR GLYAT GML GPC4 GPR135 GPRC6A GPRIN1 GRM3 GRWD1 HDAC11 HDAC7 HEPACAM HOXB8 HS3ST2 HSD3B1 HSP90AB1 HSPA2 HYAL2 ICA1L IFT81 IGDCC4 IL20RA INSIG1 JPH4 KCNA2 KCNK2 KCNN3 KCNRG KERA KHDRBS3 KIAA1328 KLKB1 KRT24 KRT33A KRT7 LARP6 LCE2B LHCGR LIAT1 LMOD1 LOX LOXL2 LPO LRFN2 LRRC38 LRRC56 LYZL4 MAGEB18 MAL2 MANEAL MEIS1 MNAT1 MRPL16 MTMR7 MYOZ2 NANP NDUFAF4 NOB1 NPHP1 NPY1R NR2C2AP NRG2 OCLN ODAM OMD OR10D3 OR2J2 P4HA2 PCDHB8 PCGF5 PGBD5 PGM5 PHF19 PIM2 PKP1 PNPLA1 PPIL2 PPP1R36 PRDM11 PROX2 PRSS1 PURG PUS10 RAB11B RAB40B RAVER2 RBKS RBPMS RECQL5 REG4 RGS4 RIMKLA RNASE11 RNASEH2A RNF25 RPP38 RUNDC3B RXRG SAGE1 SAMD15 SCNN1A SDC1 SELENOP SERF1A SERPINB12 SFXN5 SKA1 SLC20A2 SLC2A1 SLC35F4 SLC40A1 SLC44A3 SLC4A10 SLC6A9 SMC6 SNX15 SORBS1 SPATA16 SPINT3 SPRED2 SPZ1 SS18 STEAP1 STEEP1 SULT1C2 SULT1E1 TAAR2 TBX20 TCTN3 TEAD2 TEKT5 TEX28 THSD7B TLR9 TMEM102 TMEM144 TMEM145 TNNT2 TNXB TRAF3 TRERF1 TRHDE TRIM3 TSGA13 TTC23L UFSP1 UGT3A1 USP49 VAV3 VN1R5 VPS37A WFDC11 WNT10A WNT8A WT1 ZBTB45 ZCWPW2 ZIK1 ZIM3 ZMYND12 ZNF16 ZNF341 ZNF391 ZNF526 ZNF555 ZNF79 ZNHIT2 ZSCAN20 ZSCAN4
Column: nl3042917_si_003.xlsx-Gene_Sets_from_Figure_3A-set_3
Caption: nl3042917_si_003.xlsx

Genes (19): BUB1 CAPRIN2 DBNDD1 FUBP1 GART GPC4 ITPR3 KLKB1 MAL2 MDN1 MGST1 MTHFD1 NDUFAF4 NOP16 PIM2 PNISR PRMT3 SCNN1A ZNF589
Column: nl3042917_si_005.xlsx-OWY_Overlap_with_ANOVA-WEINBERG_ES_1
Caption: nl3042917_si_005.xlsx

Genes (34): ANKRD49 ARF3 DUSP6 GART GNG10 GPC4 GRIPAP1 IGDCC4 INPP4A LHPP MAN2C1 NIP7 NKTR NOP16 OXA1L PCLAF PIGL PIM2 PNISR RBPMS RNF25 RRS1 SASH1 SCNN1A SELENOP SERPINA1 SF3B1 SIN3B SKIL SLC30A7 SLC40A1 SORBS1 ZIK1 ZNF185
Column: nl3042917_si_005.xlsx-OWY_Overlap_with_ANOVA-WEINBERG_NANOG_TARGETS
Caption: nl3042917_si_005.xlsx

Genes (11): DUSP6 GNG10 LHPP MAN2C1 MAP3K3 PCLAF PNISR SKIL SORBS1 TRPS1 ZDHHC6
Column: nl3042917_si_005.xlsx-OWY_Overlap_with_ANOVA-WEINBERG_OCT4_TARGETS
Caption: nl3042917_si_005.xlsx

Genes (25): AGO2 ARF3 DUSP6 FTL GNG10 HSP90AB1 KIAA0319L LHPP LOXL2 MAN2C1 NIP7 NKTR OXA1L PNISR RBPMS RRS1 SASH1 SCNN1A SERPINA1 SKIL SORT1 TEAD2 TNFAIP2 USP49 ZIK1
Column: nl3042917_si_005.xlsx-OWY_Overlap_with_ANOVA-WEINBERG_SOX2_TARGETS
Caption: nl3042917_si_005.xlsx

Genes (6): DUSP6 GNG10 LHPP MAN2C1 PNISR SKIL
Column: nl3042917_si_005.xlsx-OWY_Overlap_with_ANOVA-WEINBERG_NOS_TARGETS
Caption: nl3042917_si_005.xlsx

Genes (32): CD34 DUSP6 EIF4E3 EPHA10 FRMD3 GABRA2 GPC4 HOPX HOXB8 HS3ST2 KCNK2 LGALS3 LOX LRRC8C NIBAN1 NPY1R NRG2 PGM5 PKP1 RAB40B RASEF RASGRP1 RIMKLA RXRG SECTM1 SLC40A1 SLITRK4 TNFRSF9 TRHDE WNT10A WT1 ZNF703
Column: nl3042917_si_005.xlsx-OWY_Overlap_with_ANOVA-WEINBERG_SUZ12_TARGETS
Caption: nl3042917_si_005.xlsx

Genes (29): CD34 FRMD3 GABRA2 GRM3 HLA-A HLA-B HOPX HOXB8 IL20RA INPP4A KCNK2 LGALS3 LOX LRFN2 MAP3K3 NPY1R NRG2 PGM5 PKP1 PLXNC1 RAB24 RAB32 RASGRP1 RIMKLA SLITRK4 TBX20 TRHDE WNT10A WT1
Column: nl3042917_si_005.xlsx-OWY_Overlap_with_ANOVA-WEINBERG_EED_TARGETS
Caption: nl3042917_si_005.xlsx

Genes (37): ATP1A3 CD34 DUSP6 EIF4E3 EPHA10 FRMD3 GAB3 GABRA2 GSN HLA-A HLA-B HOXB8 HS3ST2 KCNK2 LGALS3 LMOD1 LRFN2 MEIS1 NIBAN1 NPY1R NRG2 PADI2 PCGF5 PGM5 PKP1 PLXNC1 RAB40B RIMKLA RXRG SECTM1 SLC40A1 SYNE1 TBX20 TNFSF9 VAV3 WNT10A WT1
Column: nl3042917_si_005.xlsx-OWY_Overlap_with_ANOVA-WEINBERG_ES_WITH_H3K27ME3
Caption: nl3042917_si_005.xlsx

Genes (13): CD34 FRMD3 GABRA2 HOXB8 KCNK2 LGALS3 NPY1R NRG2 PGM5 PKP1 RIMKLA WNT10A WT1
Column: nl3042917_si_005.xlsx-OWY_Overlap_with_ANOVA-WEINBERG_PRC2_TARGETS
Caption: nl3042917_si_005.xlsx

Genes (16): ACTB ALDH2 AMPD2 CD2 CEBPA CFDP1 DRC4 HNRNPDL HSP90AB1 IMPA2 MGST1 PIM2 RPS19 SMAD7 TGFB1 WT1
Column: nl3042917_si_005.xlsx-OWY_Overlap_with_ANOVA-WEINBERG_MYC_TARGETS_WITH_EBOX
Caption: nl3042917_si_005.xlsx

Genes (29): ABT1 ARRB2 CDC25B CIRSR CORO1C CYTH2 DDX10 FTH1 GNS HEBP1 HLA-A HS3ST2 HSPA2 KDM5A MACROH2A1 MTHFD1 PEX6 RAD9A RASSF1 RECQL5 RPS19 RPS20 SNX15 STOM SUGT1 TPP2 TPR TRIM33 VAMP1
Column: nl3042917_si_005.xlsx-OWY_Overlap_with_ANOVA-WEINBERG_MYC_MAX_TARGETS
Caption: nl3042917_si_005.xlsx

Genes (24): AKAP13 ARGLU1 ARHGDIB BUB1 CDC25B CWC15 CYTH2 FKBP1A GOLGA8A IDI2 ITPR3 MYCBP2 NDE1 NKTR ODF2 PCED1A PCLAF RNPC3 SDC1 SHCBP1 SS18 UHRF1 ZNFX1 ZNHIT2
Column: nl3042917_si_005.xlsx-OWY_Overlap_with_ANOVA-WEINBERG_CYCLING_GENES
Caption: nl3042917_si_005.xlsx

Genes (13): CEBPA HOXB8 MEIS1 OCLN PKP1 PLXNC1 SLITRK4 TBX20 TNFAIP2 TNXB TRHDE WT1 ZC3HAV1
Column: nl3042917_si_005.xlsx-OWY_Overlap_with_ANOVA-ORKIN_PRC
Caption: nl3042917_si_005.xlsx

Genes (11): ADPGK ALAD FUBP1 MTHFD1 RBKS RPS19 RRS1 SLC6A9 SS18 ZMYND12 ZNHIT2
Column: nl3042917_si_005.xlsx-OWY_Overlap_with_ANOVA-ORKIN_MYC
Caption: nl3042917_si_005.xlsx

Genes (37): ABHD3 AGBL2 AP3S1 CACNA2D3 CEBPA DISC1 FRAS1 GABRA2 GRM3 HOXB8 KCNA2 KCNAB2 KCNK2 LOX LRRC8C LYZL4 MEIS1 NPY1R OCLN OSBPL8 PHACTR1 PHF19 PLXNC1 RRS1 RXRG SLITRK4 SMPD1 TBX20 TGFB1 TNFAIP2 TNXB TRHDE USP15 VAV3 WNT10A WT1 ZC3HAV1
Column: nl3042917_si_005.xlsx-OWY_Overlap_with_ANOVA-ORKIN_SUZ12
Caption: nl3042917_si_005.xlsx

Genes (20): ABHD3 AGBL2 CEBPA FRAS1 HOXB8 KCNA2 LOX LYZL4 MEIS1 OCLN PLXNC1 RRS1 SLITRK4 TBX20 TGFB1 TNFAIP2 TNXB TRHDE WT1 ZC3HAV1
Column: nl3042917_si_005.xlsx-OWY_Overlap_with_ANOVA-ORKIN_EED
Caption: nl3042917_si_005.xlsx

Genes (25): ALAD CACNA2D3 CALR3 CEBPA DISC1 FRAS1 HOXB8 KCNAB2 KIAA0319L LMO2 MEIS1 OCLN PLXNC1 SATB1 SLITRK4 SNX9 TBX20 TGFB1 TNFAIP2 TNFSF9 TNXB TRHDE VAV3 WT1 ZC3HAV1
Column: nl3042917_si_005.xlsx-OWY_Overlap_with_ANOVA-ORKIN_PHC1
Caption: nl3042917_si_005.xlsx

Genes (36): AGBL2 ALAD AP3S1 CACNA2D3 CEBPA DISC1 DUSP6 FBXL5 FRAS1 GABRA2 GRSF1 HOXB8 KIF21B MEIS1 NKTR OCLN OSBPL8 PLOD1 PLXNC1 PRKCQ PURG RRS1 SASH1 SATB1 SLITRK4 SNX9 SPIDR TBX20 TNFAIP2 TNXB TRHDE USP15 VAV3 WT1 ZC3HAV1 ZDHHC17
Column: nl3042917_si_005.xlsx-OWY_Overlap_with_ANOVA-ORKIN_RNF2
Caption: nl3042917_si_005.xlsx

Genes (108): ABHD3 ADCY3 AGBL2 ALAD AP3S1 ARHGAP10 ASAH2B ATP1A3 ATP2B2 BRSK2 CACNA2D3 CAPN2 CCDC106 CD34 CDC42EP3 CEBPA COL23A1 COL4A3 CPNE2 DBNDD1 DGKZ DISC1 DRC4 EIF4E3 EPHA10 EVPL FHOD1 FRAS1 FRMD3 GABRA2 GEM GPC4 GPR135 GPRIN1 GRM3 GRWD1 GSN HOXB8 HSPA2 ICA1L IL20RA JPH4 KCNA2 KCNE3 KCNK2 KCNN3 KHDRBS3 KIF21B KSR1 LMO2 LOX LOXL2 LRFN2 LRRC8C LYZL4 MAL2 MEIS1 MICAL2 MLKL MYLIP NCOA1 NHERF1 NPY1R OCLN OSBPL8 P4HA2 PAG1 PGBD5 PHACTR1 PHF19 PIK3R5 PLXNC1 PTGS1 PURG RAB11FIP4 RAB32 RADX RASEF RASGRP1 RASSF1 RAVER2 RBMS1 RRS1 RSAD1 RTN1 RXRA RXRG SATB1 SCNN1A SDC1 SLC25A37 SLC40A1 SLITRK4 SPATA20 STOM TBX20 TGFB1 THOC6 TNFAIP2 TNFSF9 TNXB TRHDE VAV3 WNT10A WT1 ZBTB45 ZC3HAV1 ZDHHC17
Column: nl3042917_si_005.xlsx-OWY_Overlap_with_ANOVA-ORKIN_EZH1
Caption: nl3042917_si_005.xlsx

Genes (60): ADCY3 BRSK2 CACNA2D3 CD34 CDC42EP3 CEBPA COL4A3 CPNE2 DBNDD1 DISC1 DRC4 EIF4E3 FHOD1 FRAS1 FRMD3 GABRA2 GRM3 GRWD1 HOXB8 HSPA2 IL20RA JPH4 KCNA2 KCNE3 KCNK2 KIAA0930 KIF21B KRT7 LARP6 LMO2 LOX LRFN2 LYZL4 MAL2 MEIS1 MICAL2 NOL4L NPY1R OCLN P4HA2 PAG1 PHF19 PLXNC1 RAB11FIP4 RAB32 RASEF RASSF1 RRS1 RXRG SATB1 SCNN1A TBX20 TMEM102 TNFAIP2 TNXB TRHDE WNT10A WNT8A WT1 ZC3HAV1
Column: nl3042917_si_005.xlsx-OWY_Overlap_with_ANOVA-ORKIN_3MEH3K27
Caption: nl3042917_si_005.xlsx

Genes (161): ABT1 ACRBP ACTB ADPGK AFG2A AGO2 ANK2 ANKRD17 AP3S1 APOBR ARHGAP10 ATP1A1 ATP1A3 BAZ2A BLOC1S3 BORCS6 BRI3 BRSK2 BUB1 C4orf33 CAMK2G CAPN11 CCDC106 CCDC42 CD160 CD2 CDC25B CDK5RAP3 CDKAL1 CEBPA CEBPB CFAP410 CIART CMTR1 COL23A1 CORO1C CPNE2 CRTAP CYREN DGKZ DISC1 DTWD2 ECHDC3 EIF4E3 EXT2 FCER1G FHOD1 FRMD6 GAA GATAD2A GCN1 GDPD3 GPR135 HDAC11 HNRNPDL HOXB8 HSP90AB1 HSPA2 HYAL2 IL20RA IMPA2 INTS1 JPH4 KCNA2 KCNN3 KCNN4 KHDRBS3 KIAA0319L KLRG1 LETMD1 LIAT1 LMO2 LOX LRFN2 LYZL4 MAN2C1 MAP3K3 MAP3K7CL MEIS1 MLKL MLLT6 MRPL16 MYO1F NCOA1 NDRG3 NHERF1 NIP7 NOB1 NPY1R ODF2 OXA1L P4HB PADI2 PCBP2 PDRG1 PEX26 PIK3R5 PLCB2 PNPLA1 PPM1F PRMT3 PYGL R3HCC1L RAB11FIP4 RAB24 RAB27A RAB32 RAD9A RASGRP1 RAVER2 RBPMS RECQL5 RPS20 RRS1 RSAD1 RUFY2 SCPEP1 SDAD1 SDC1 SFXN5 SH3TC1 SHCBP1 SLC25A37 SLC2A1 SLC44A3 SLC6A6 SLC6A9 SNX15 SORBS1 SPATA20 SPZ1 SYNE1 TAF1C TEAD2 TGFB1 TMED4 TMEM145 TMEM260 TNFAIP2 TNFRSF9 TNFSF9 TNK2 TNNT2 TPCN1 TPR TRAF3 TRAF6 TRERF1 TRHDE TRIM58 TSGA13 TTLL3 UBE2R2 VAMP1 WNK1 WNT10A WNT8A YPEL5 ZBTB45 ZDHHC6 ZNF341
Column: nl3042917_si_005.xlsx-OWY_Overlap_with_ANOVA-ORKIN_CTCF
Caption: nl3042917_si_005.xlsx

Genes (16): BCAT2 CORO1C CYP51A1 ELMOD2 FBXO36 LGALS3 MACROH2A1 MLLT6 PNPLA1 RRS1 SEC63 SMAD7 TAF1C ZBTB45 ZDHHC6 ZNF526
Column: nl3042917_si_005.xlsx-OWY_Overlap_with_ANOVA-ORKIN_STAT3
Caption: nl3042917_si_005.xlsx

Genes (71): AACS ABT1 ACTB ADGRG1 ALAD ANKRD13A ANKRD49 APOBR ATP1A3 BCAT2 C10orf88 CACNA2D3 CAPN2 CCNL1 CDC42EP3 CDIN1 CDK5RAP2 CFDP1 CKLF CORO1C CRTAP CST3 DUSP6 GAA GART GATAD2A GGA2 GPR135 GRSF1 HCFC1 HNRNPDL HSPA2 HYAL2 INPPL1 KSR1 LGALS3 LOX MAN2C1 MICAL1 MLLT6 MNAT1 NDE1 NHERF1 OCLN PADI2 PRMT3 RAD9A RASGRP1 RASSF1 RBKS RNASEH2A RTN1 SDC1 SLC39A4 SLCO4C1 SMAD7 SMPD1 SPRED2 SS18 TEAD2 TGFB1 TMC8 TPCN1 TPR TSPAN14 UBE2D1 UHRF1 VCPIP1 WNT8A XPO6 ZC3HAV1
Column: nl3042917_si_005.xlsx-OWY_Overlap_with_ANOVA-ORKIN_KLF4
Caption: nl3042917_si_005.xlsx

Genes (25): ADPGK ALAD CAPN2 CDC42EP3 CST3 DAPK1 DUSP6 EVC GRSF1 GRWD1 HNRNPDL KCNRG KDM8 KLHL20 MEIS1 MTHFD1 NANP PHACTR1 RBKS RPS20 SF3B1 TMEM144 VAMP1 WNT8A WT1
Column: nl3042917_si_005.xlsx-OWY_Overlap_with_ANOVA-ORKIN_POU5F1
Caption: nl3042917_si_005.xlsx

Genes (42): ADGRG1 ALDH2 AMT ARRB2 BCAT2 CABCOCO1 CD160 CDIN1 CORO1C CST3 CTBP2 DAPK1 DUSP6 FTH1 FTSJ3 GABRG1 GPC4 GRSF1 HNRNPDL HSP90AB1 IL18RAP IL20RA KCNRG KDM8 MAP3K3 MLLT6 MTHFD1 MYH9 PHACTR1 PPIL2 SASH1 SATB1 SMAD7 SMPD1 SPRED2 STOM TAF1C TBX20 TSPAN14 UHRF1 WNT8A ZC3HAV1
Column: nl3042917_si_005.xlsx-OWY_Overlap_with_ANOVA-ORKIN_NANOG
Caption: nl3042917_si_005.xlsx

Genes (25): ADPGK ANK2 BLOC1S3 CORO1C CPNE2 CST3 GDPD3 GGA2 GPC4 GRSF1 HK3 HNRNPDL HSP90AB1 MLLT6 PHACTR1 PPIL2 RNF25 SASH1 SORBS1 STAT5A TBX20 THOC6 TMED4 WNT8A ZC3HAV1
Column: nl3042917_si_005.xlsx-OWY_Overlap_with_ANOVA-ORKIN_SOX2
Caption: nl3042917_si_005.xlsx

Genes (29): ADCY3 AMT BCAT2 CD48 CTBP2 DAPK1 DUSP6 EPHA10 FBXO36 GGA2 GPC4 GRSF1 HNRNPDL KCNRG MLLT6 NPY1R PHACTR1 PHF19 PRMT3 PTGS1 RBPMS RNASEH2A SKIL SLC39A4 SLCO4C1 SORBS1 SPRED2 TBX20 ZC3HAV1
Column: nl3042917_si_005.xlsx-OWY_Overlap_with_ANOVA-ORKIN_NAC1
Caption: nl3042917_si_005.xlsx

Genes (20): ALAD ATP1A3 BCAT2 CST3 GRIPAP1 HSP90AB1 HYAL2 INPPL1 MEIS1 MICAL1 MLLT6 MTCH1 SKIL SLC39A4 SLCO4C1 SMAD7 SNX30 SPRED2 THOC6 ZC3HAV1
Column: nl3042917_si_005.xlsx-OWY_Overlap_with_ANOVA-ORKIN_ZFP281
Caption: nl3042917_si_005.xlsx

Genes (65): ABHD3 ACTB ADGRG1 ADPGK AMT ATP1A1 ATP1A3 BAZ2A BCAT2 CABCOCO1 CAMK2G CCDC127 CDC42EP3 CDIN1 CST3 CTBP2 DGKZ DISC1 DUSP6 EPHA10 FTSJ3 GATAD2A GCN1 GPC4 GRSF1 HK3 HNRNPDL HSP90AB1 HSPA2 IMPA2 INPPL1 KDM8 KHDRBS3 LETMD1 LRRC56 MLLT6 MYH9 NKG7 PADI2 PHACTR1 PPIL2 PSAP RAB30 RAD9A RASSF1 RNASEH2A RSAD1 SATB1 SLC39A4 SLC44A3 SLC6A6 SMAD7 SORBS1 SPRED2 STAT5A TAAR2 TBX20 TMC8 TMEM145 TSPAN14 WNT8A ZC3HAV1 ZMYND12 ZNF106 ZNF526
Column: nl3042917_si_005.xlsx-OWY_Overlap_with_ANOVA-ORKIN_DAX1
Caption: nl3042917_si_005.xlsx

Genes (145): ABHD3 ACTB ADCY3 ADGRG1 AGO2 ANKRD13A ATP1A1 ATP1A3 ATP2B2 BAZ2A BORCS6 BRD3 BRI3 BRSK2 BUB1 CABCOCO1 CAMK2G CAPN11 CAPN2 CCDC106 CCDC127 CDC25B CDIN1 CEBPB CEP19 CRTAP CST3 CTBP2 DAAM1 DEPP1 DFFA DGKZ DISC1 DLAT DNASE1 DUSP6 DYRK1B EIF4E3 EPHA10 EVC FBXO36 FTH1 FUBP1 GAA GCN1 GDPD3 GORASP1 GPC4 GRSF1 GRWD1 HDAC11 HK1 HK3 HNRNPDL HSP90AB1 HYAL2 IMPA2 INPPL1 ITM2B ITPR3 KCNN3 KHDRBS3 KIAA0319L KIF21B KSR1 LETMD1 LGALS3 LMO2 MACROH2A1 MICAL1 MLLT6 MTCH1 MTHFD1 MTMR7 MYH9 NCOA1 NDRG3 NFRKB NKG7 NKTR OCLN OXA1L PAG1 PEX26 PGBD5 PHACTR1 PHF19 PIGL PRKACA PRKACB PRKCQ PSAP PYGL R3HDM2 RAB11FIP4 RAB24 RAD9A RASGRP1 RASSF1 RAVER2 RBBP6 RBKS RBMS1 RPS20 RSAD1 RUFY2 SAFB2 SATB1 SCNN1A SFXN5 SKIL SLC20A2 SLC39A4 SLC40A1 SLC44A3 SLC6A6 SMAD7 SNX9 SORBS1 SPRED2 STAT5A SUGT1 TAAR2 TBX20 TGFB1 THOC6 TMEM145 TMEM260 TNK2 TPCN1 TRIM33 TTC21A TTLL3 TYROBP UBE2R2 UBE3B WNT10A WWP1 ZBTB45 ZC3HAV1 ZDHHC17 ZMYND12 ZNF106 ZNF341 ZNF526
Column: nl3042917_si_005.xlsx-OWY_Overlap_with_ANOVA-ORKIN_ESRRB
Caption: nl3042917_si_005.xlsx

Paper: PMC3573729 (part 1 of 2)
